Paper: PMC9950100
Source: Rummagene, which extracts columns of genes from supplementary tables. Genes are given as human symbols even where the study used another organism, and not in the table's order.

Column: fmed-10-1056506.nxml--Plasma_marker
Genes (12): CCL13 CCL17 CCL2 CRP CXCL10 ICAM1 IL10 IL17A IL4 IL6 PIGF VEGFD
